Gene lists read by software from the paper's tables and supplementary files (Rummagene). Names were converted to human gene symbols, whatever the organism studied; row order is not kept.

Genes (145): ABCF2 ACTB ACTN2 ADAM17 ADH5 ANKRD10 ANKRD12 APOBEC4 ATP1A3 B2M BTG2 C1orf50 C3orf38 CALM3 CAMSAP2 CATSPERB CCDC59 CD180 CD226 CDH7 CDKN1A CERCAM CERS4 CMPK1 COL4A5 CSNK1G3 CTSS CXCL3 CXCL5 DAD1 DCLRE1C DNAL4 DUSP1 ECHDC3 EGR3 ELAVL2 ELK4 ESRP1 FAAH FAM3C FOS FPGT FRMD5 FTH1 G2E3 GDF9 GLUL GMNN GOLGA8A GRAP2 GTF2H1 H2AC6 HSD17B7 IER2 IFNA6 IL2RA IL33 ILK INCENP IRF1 ITGB1 KPNA5 L3MBTL2 LTF LTN1 MAP9 MBNL1 MCUR1 MDGA2 MIXL1 MROH8 MS4A14 MTPN NANOG NAP1L1 NPR1 NPVF NUP37 ODF4 OR6B1 PATE2 PBK PCSK4 PFKFB3 PGRMC1 PKHD1L1 PLXNB2 POLR3G POT1 PPP2R2B PROK2 PRRG3 PSAP PSMG2 PTGES2 PTGS1 PTMA PTP4A1 PTPN4 RAB11B RAB5B RALGPS2 RAP1B RASA4 RNF121 ROCK2 RRP36 SCRG1 SGIP1 SH3BGRL3 SH3BP4 SHE SIGLEC15 SIX4 SLC10A7 SLC36A4 SLC41A2 SMC2 SPDYA SPPL2A SPRR2G SSPN STAT5A TAGLN2 TBC1D9 TBCK TCN2 TFF2 TM6SF1 TMSB4X TPM4 UGGT1 ULBP3 USP29 VAMP3 VCL WDR72 WNT5A YAE1 YWHAZ ZDHHC6 ZFP36 ZNF470 ZNF626 ZWILCH
Column: 13018_2021_2604_MOESM1_ESM.xls-ceRNA_network_interactions-Target
Caption: Additional file 1: Supplementary Excel 1. ceRNA network interactions

Paper: PMC8285836
